Paper: PMC4930558
Gene lists read by software from the paper's tables and supplementary files (Rummagene). Names were converted to human gene symbols, whatever the organism studied; row order is not kept.

Column: 12944_2016_Article_283.nxml--HGNC_symbol
Caption: Of the Category 1 proteins, 70 (67.**3**)  Significantly upregulated proteins in untreated cellsHIST1H2AAHIST1H1CATPIF1MGST2SLC38A2RAB6CAGXTSLIRPTPRHMGN3HIST1H1BGNASACADSBMPC2RAB8AHSPE1RAB35VDAC1TXNDC5RBMXLMO7AGMATPRKCSHACSL5H1F0TOP2BALDH18A1MOGSTMED9ABATH1FXERP44POLR1AHP1BP3
Genes (34): RBMX, TXNDC5, H1-0, ALDH18A1, HP1BP3, POLR1A, H2AC1, HMGN3, ATP5IF1, TOP2B, VDAC1, ERP44, LMO7, SLIRP, ACSL5, RAB6C, RAB8A, AGXT, H1-10, AGMAT, TMED9, PRKCSH, MGST2, TPR, HSPE1, SLC38A2, MOGS, H1-2, GNAS, ACADSB, H1-5, ABAT, MPC2, RAB35
